Paper: PMC11978834
Source: Rummagene, which extracts columns of genes from supplementary tables. Genes are given as human symbols even where the study used another organism, and not in the table's order.

Column: DataSheet1.docx-0-Gene
Genes (5): GAPDH IL13 IL4 IL6 TSLP
